Gene lists read by software from the paper's tables and supplementary files (Rummagene). Names were converted to human gene symbols, whatever the organism studied; row order is not kept.

Genes (61): ACP5 AKR1B1 ALOX5AP ANXA2 APLP2 APOC1 APOE ASAH1 ATP6V0E1 B2M C1QC CD59 CD63 CD68 CHIT1 CLIC1 COLEC12 CPM CSTB CTSB CTSD CTSS CTSZ EVI2B FCGR2B FUCA1 FXYD5 GNS GPNMB GRN GYPC HEXA HEXB HLA-A HLA-B HLA-DQA1 HLA-DQB1 HLA-DRA HLA-DRB1 IFI30 IGF2R LGALS3 LGMN LTA4H LYZ MSR1 NOP10 NPM1 NUPR1 PLD3 RAP2B RPL14 RPL6 S100A11 S100A4 S100A6 TMSB10 TPP1 TRAM1 TYROBP VIM
Column: 41591_2025_3625_MOESM2_ESM.xlsx-Table_S4-1-overlap_all_three_lesions; 41591_2025_3625_MOESM5_ESM.xlsx-Source_Data_Fig4_b-overlap_all_lesions

Genes (141): ANG AQP9 ATAD2B ATP1B3 ATP6V0B BARX2 BCL2A1 C1orf162 C22orf39 C3AR1 C5AR1 CACYBP CASP1 CCDC137 CCL24 CD22 CEBPD CEBPG CES1 CFHR1 CHST11 CLDN10 COXFA4L3 CREG1 CT47B1 CYP27A1 CYP2D7 CYTIP DEDD2 DNAJA1 DNAJC25 DUSP10 EHD1 EIF4A2 FGR FKBP4 FKBP5 FPR1 FPR3 G0S2 GADD45A GRIN2A HBA1 HIPK3 HSP90AA1 HSPA1A HSPA1B HSPA4 HSPA5 HSPA6 HSPB1 HSPH1 IFI44L IFI6 IFIT2 IFNGR1 IL4I1 INF2 IPO7 IQGAP1 IQGAP2 KCNMA1 KIF16B KLHL6 KPNA3 KRTAP9-4 LECT2 LILRA6 LMAN1 LRRFIP1 MANF MAPKBP1 MERTK MGST2 MIDN MIF MMP14 MTHFS MX1 NAMPT NOS2 OAS1 OBSCN P4HA1 PABIR1 PARP14 PARVG PDCD5 PDCL3 PDIA3 PDIA4 PEX3 PLIN2 PNO1 POMP PRCP PTGFRN RAN RNASE4 RNASE6 RNF149 SCPEP1 SERPINA1 SERPINE1 SERPINF1 SIGLEC1 SIRT6 SLAMF8 SLC11A1 SLC22A23 SLC27A5 SLC39A6 SLC7A7 SLFNL1 SMR3A SND1 SPATA31A6 SRGN ST14 STBD1 STIP1 TAF1D TAGLN TCP1 TGFBI THEMIS2 TKT TLR2 TMED10 TMEM176B TMEM41B TRAF3IP3 TSNAX TUB TUBA3D UBE2L6 VAT1 VSIG4 WIPF1 ZFP57 ZFP82
Column: 41591_2025_3625_MOESM2_ESM.xlsx-Table_S4-1-brl_specific; 41591_2025_3625_MOESM5_ESM.xlsx-Source_Data_Fig4_b-BRL_specific; 41591_2025_3625_MOESM5_ESM.xlsx-Source_Data_Fig4_c-TargetName

Genes (63): ABHD16A APOC2 ARPC2 ARRB2 ATP6V1B2 AXL C1QA CALR CD4 CD53 CDC50A CNPY3 CSDE1 DUX4 EEF1D EIF3A EIF3L EIF4A1 FGF21 GLRA1 GNAI2 GPX4 HMGN2 HNRNPF IGHMBP2 KDM4B LAIR1 MARCKS MAZ MICALL2 MYL12A NCF2 NME2 NOP53 PABPC4 PCBP2 PECAM1 PFN1 PGRMC2 PLTP PTMA RAB8A RHOA RNF13 RNF130 RNF181 RPL13 RPL18 RPL18A RPL29 RPLP0 RPN2 RPS16 RPS19 RPS3 SH3BGRL SH3BGRL3 TIMP2 TMA7 TRMT112 TUBB TXN2 USF2
Column: 41591_2025_3625_MOESM2_ESM.xlsx-Table_S4-1-active_specific; 41591_2025_3625_MOESM5_ESM.xlsx-Source_Data_Fig4_b-active_specific

Genes (125): AP1AR ARRDC4 ASL ATF5 ATP5F1E BCAP31 BIRC7 BPIFB3 C3 CADM1 CAMP CAP1 CAT CBX3 CCL3L3 CD84 CDV3 CERKL CKLF CLDN11 CMTM3 COPRS CORO2B CP CRABP2 CRYGA CST3 DACH1 DDX59 DELE1 DGKK DNAI2 DTNA ECHDC1 EIF3H ERBIN FCGR1A FIP1L1 FKBP9 FUT2 GDF2 GLDN GOLIM4 GPR160 GPR34 GPX7 GSTK1 H4C5 HTRA1 HYDIN IGFL2 IL17D IL18BP INO80D ISL2 ITGAX JMJD8 KCNJ5 KCNK2 KLC2 KRTAP4-2 LDHA LENG8 LEP LEPROT LILRA2 LY86 MAOB MROH9 MRPL4 MTHFD2L MYZAP NSA2 OR1C1 OR2D2 OR5J2 OR8D2 PA2G4 PAWR PGAP3 PLEK PMP2 POLD4 POLL PPP2R2B PSME1 RAB26 RAB40AL RAB42 RBM3 RNASET2 RNF183 RNPEP RPS5 SCGB1D1 SEC61B SERINC4 SERP1 SERPINA3 SLC25A14 SLC30A4 SLC38A12 SLC47A1 SNX5 SPP1 TAX1BP1 TCF19 TLR7 TM6SF1 TMBIM6 TMCC2 TMEM255A TOMM7 TTC23L TWSG1 UBE2J1 WIPF3 YWHAH ZFAND1 ZFP36L1 ZNF135 ZNF486 ZNF497 ZNF740 ZNF98
Column: 41591_2025_3625_MOESM2_ESM.xlsx-Table_S4-1-mixed_specific; 41591_2025_3625_MOESM5_ESM.xlsx-Source_Data_Fig4_b-mixed_specific

Genes (272): ACP5 ACSF2 ADAM15 AKR1B1 ALOX5AP ANG ANXA5 APLP2 APOC1 APOE AQP9 ARPC5 ASAH1 ATAD2B ATP1B3 ATP5MG ATP6V0B ATP6V0E1 ATP6V1F ATRX B2M BARX2 BASP1 BCL2A1 BRI3 BST2 C1QB C1QC C1orf162 C22orf39 C3AR1 C5AR1 CACYBP CCDC13 CCDC137 CCL24 CD163 CD164 CD22 CD44 CD48 CD59 CD63 CD68 CEBPD CEBPG CFD CHIT1 CHST11 CLDN10 CLIC1 CNTLN COLEC12 COXFA4L3 CPM CPVL CREG1 CSTA CSTB CT47B1 CTSA CTSB CTSC CTSD CTSH CTSL CTSS CTSZ CXCR4 CYBA CYP27A1 CYP2D7 CYP2W1 CYTIP DAB2 DEDD2 DHRS1 DNAJA1 DNAJC25 DNAJC5B DUSP10 EHD1 EIF4A2 EMILIN2 EMP3 EVI2B FCER1G FCGR2B FGR FKBP4 FKBP5 FNIP2 FPR1 FPR3 FUCA1 FXYD5 FYB1 G0S2 GADD45A GNA11 GNS GPNMB GPX3 GRIN2A GRN GYPC HBA1 HEXA HEXB HIPK3 HLA-A HLA-B HLA-C HLA-DQA1 HLA-DQB1 HLA-DRA HMGCLL1 HSP90AA1 HSP90AB1 HSPA1A HSPA1B HSPA4 HSPA5 HSPB1 HSPH1 IFI30 IFI44L IFI6 IFIT2 IFITM3 IFNGR1 IGF2R IL4I1 INF2 IPO7 IQGAP1 IQGAP2 ITGB2 KANK3 KCNJ9 KCNMA1 KIF16B KLHL6 KPNA3 LAMP1 LCP1 LCP2 LECT2 LGALS3 LGMN LMAN1 LRRFIP1 LTA4H LYZ MANF MAPKBP1 MERTK METTL9 MFSD1 MFSD6L MGST2 MIDN MIF MMP14 MS4A7 MSR1 MX1 MZT2B NAMPT NOP10 NOS2 NPM1 NTAN1 NUPR1 OAS1 OBSCN P4HA1 PABIR1 PARP14 PARVG PDCD5 PDCL3 PDIA3 PDIA4 PDIA6 PEX3 PFDN5 PILRA PLA2G7 PLD3 PLEKHA2 PLIN2 PLP2 PLSCR1 PNO1 POMP PPIB PPT1 PRCP PTBP1 RAN RAP2B RNASE4 RNASE6 RNF149 RPL14 RPL6 RPL8 S100A11 S100A4 S100A6 SARDH SAT1 SCPEP1 SDCBP SERPINA1 SERPINE1 SERPINF1 SERPING1 SIGLEC1 SIGLEC8 SIRT6 SLAMF8 SLC11A1 SLC22A23 SLC27A5 SLC39A6 SLC7A7 SLFNL1 SMPDL3A SMR3A SND1 SOD2 SPATA2L SPATA31A6 SRGN ST14 ST3GAL2 STBD1 STIP1 SUPT7L TAF1D TAGLN TAGLN2 TCP1 TGFBI THEMIS2 TKT TLR2 TMED10 TMEM176B TMEM41B TMSB10 TMX3 TPP1 TRAF3IP3 TRAM1 TSNAX TTC33 TUB TUBA3D TXNIP TYROBP UBE2L6 VAMP8 VAT1 VIM VSIG4 WIPF1 YBX1 ZFP57 ZFP82
Column: 41591_2025_3625_MOESM2_ESM.xlsx-Table_S4-2-GeneName

Genes (287): ACP5 ACSF2 ADAM15 AKR1B1 ALOX5AP ANG ANXA2 ANXA5 APLP2 APOC1 APOE AQP9 ARPC5 ASAH1 ATAD2B ATP1B3 ATP5MG ATP6V0B ATP6V0E1 ATP6V1F ATRX B2M BARX2 BASP1 BCL2A1 BRI3 BST2 C1QB C1QC C1orf162 C22orf39 C3AR1 C5AR1 CACYBP CASP1 CCDC13 CCDC137 CCL24 CD163 CD164 CD22 CD44 CD48 CD59 CD63 CD68 CEBPD CEBPG CES1 CFD CFHR1 CHIT1 CHST11 CLDN10 CLIC1 CNTLN COLEC12 COXFA4L3 CPM CPVL CREG1 CSTA CSTB CT47B1 CTSA CTSB CTSC CTSD CTSH CTSL CTSS CTSZ CXCR4 CYBA CYP27A1 CYP2D7 CYP2W1 CYTIP DAB2 DEDD2 DHRS1 DNAJA1 DNAJC25 DNAJC5B DUSP10 EHD1 EIF4A2 EMILIN2 EMP3 EVI2B FCER1G FCGR2B FCGR2C FGR FKBP4 FKBP5 FNIP2 FPR1 FPR3 FTH1 FUCA1 FXYD5 FYB1 G0S2 GADD45A GNA11 GNS GPNMB GPX3 GRIN2A GRN GYPC HBA1 HEXA HEXB HIPK3 HLA-A HLA-B HLA-C HLA-DQA1 HLA-DQB1 HLA-DRA HLA-DRB1 HMGCLL1 HSP90AA1 HSP90AB1 HSPA1A HSPA1B HSPA4 HSPA5 HSPA6 HSPB1 HSPH1 IFI30 IFI44L IFI6 IFIT2 IFITM3 IFNGR1 IGF2R IL4I1 INF2 IPO7 IQGAP1 IQGAP2 ITGB2 KANK3 KCNJ9 KCNK4 KCNMA1 KIF16B KLHL6 KPNA3 KRTAP9-4 LAMP1 LCP1 LCP2 LECT2 LGALS3 LGMN LILRA6 LMAN1 LRRFIP1 LTA4H LYZ MANF MAPKBP1 MERTK METTL9 MFSD1 MFSD6L MGST2 MIDN MIF MMP14 MS4A7 MSR1 MTHFS MX1 MZT2B NAMPT NBPF15 NOP10 NOS2 NPM1 NTAN1 NUPR1 OAS1 OBSCN P4HA1 PABIR1 PARP14 PARVG PDCD5 PDCL3 PDIA3 PDIA4 PDIA6 PEX3 PFDN5 PILRA PLA2G7 PLD3 PLEKHA2 PLIN2 PLP2 PLSCR1 PNO1 POMP PPIB PPT1 PRCP PTBP1 PTGFRN RAN RAP2B RNASE4 RNASE6 RNF149 RPL14 RPL6 RPL8 S100A11 S100A4 S100A6 SARDH SAT1 SCPEP1 SDCBP SERPINA1 SERPINE1 SERPINF1 SERPING1 SIGLEC1 SIGLEC8 SIRT6 SLAMF8 SLC11A1 SLC22A23 SLC27A5 SLC39A6 SLC7A7 SLFNL1 SMPDL3A SMR3A SND1 SOD2 SPATA2L SPATA31A6 SRGN ST14 ST3GAL2 STBD1 STIP1 SUPT7L TAF1D TAGLN TAGLN2 TCP1 TGFBI THEMIS2 TKT TLR2 TMED10 TMEM176B TMEM41B TMSB10 TMX3 TPP1 TRAF3IP3 TRAM1 TSNAX TTC33 TUB TUBA3D TXNIP TYROBP UBE2L6 VAMP8 VAT1 VIM VSIG4 WIPF1 YBX1 ZFP57 ZFP82 ZNF28
Column: 41591_2025_3625_MOESM2_ESM.xlsx-Table_S4-2-TargetName

Genes (299): A2M ACP5 ACTR2 ADA2 ADAM9 ADORA3 AKR1B1 ALOX5AP AP1AR APLP2 APOC1 APOE ARHGDIB ARRDC4 ASAH1 ASL ATF5 ATP5F1E ATP6V0E1 B2M BCAP31 BIRC7 BPIFB3 C1QC C3 CADM1 CAMP CAP1 CAPG CAT CBX3 CD37 CD59 CD63 CD68 CD74 CD81 CD84 CD9 CDV3 CERKL CHCHD10 CHI3L1 CHIT1 CLDN11 CLIC1 CMTM3 COLEC12 COPRS CORO2B CP CPM CRABP2 CRYGA CST3 CSTA CSTB CTSB CTSD CTSS CTSZ CXCL16 CYBB DACH1 DDX59 DELE1 DGKK DNAI2 DTNA ECHDC1 EEF1B2 EEF1G EIF3E EIF3F EIF3H EIF4B ERBIN EVI2B FAU FCGR2B FIP1L1 FKBP9 FUCA1 FUT2 FXYD5 GABARAP GDF2 GLDN GM2A GNS GOLIM4 GPNMB GPR160 GPR34 GPX1 GPX7 GRN GSTK1 GYPC H4C5 HEXA HEXB HLA-A HLA-B HLA-DMA HLA-DMB HLA-DOA HLA-DPA1 HLA-DPB1 HLA-DQA1 HLA-DQB1 HLA-DRA HLA-E HTRA1 HYDIN IFI30 IGF2R IGFL2 IGLL5 IGSF6 IL17D IL18BP INO80D ISL2 ITGAX ITGB1 ITM2B JCHAIN JMJD8 KCNJ5 KCNK2 KLC2 KRTAP4-2 LAPTM5 LDHA LENG8 LEP LEPROT LGALS1 LGALS3 LGMN LILRA2 LIPA LITAF LRP1 LSP1 LTA4H LY86 LYZ M6PR MAOB MROH9 MRPL4 MSN MSR1 MTHFD2L NACA NAP1L1 NOP10 NPC2 NPL NPM1 NSA2 NUPR1 OAZ1 OLR1 OR1C1 OR2D2 OR5J2 OR8D2 PA2G4 PABPC1 PAWR PGAP3 PLD3 PLEK PMP2 POLD4 POLL PPP2R2B PSME1 RAB26 RAB40AL RAB42 RAB5C RACK1 RAP2B RBM3 RNASET2 RNF183 RNPEP RPL10A RPL11 RPL14 RPL15 RPL17 RPL19 RPL22 RPL23 RPL26 RPL27 RPL27A RPL28 RPL30 RPL32 RPL34 RPL35 RPL35A RPL36 RPL36AL RPL37 RPL37A RPL38 RPL39 RPL4 RPL5 RPL6 RPL7 RPL7A RPL9 RPLP1 RPLP2 RPS11 RPS12 RPS13 RPS14 RPS15 RPS15A RPS17 RPS18 RPS2 RPS20 RPS21 RPS23 RPS24 RPS25 RPS27 RPS27A RPS28 RPS29 RPS3A RPS4X RPS5 RPS6 RPS7 RPS8 RPS9 S100A10 S100A11 S100A4 S100A6 SCGB1D1 SEC11A SEC61B SERINC4 SERP1 SERPINA3 SIGLEC8 SLC15A3 SLC25A14 SLC30A4 SLC38A12 SLC47A1 SMS SNX5 SOAT1 SPP1 SSR4 TAX1BP1 TCF19 TLR7 TM6SF1 TMBIM6 TMCC2 TMEM255A TMSB10 TMSB4X TNFAIP2 TOMM7 TPP1 TRAM1 TREM2 TTC23L TWSG1 TYROBP UBA52 UBE2J1 UQCRB VIM WIPF3 YWHAH ZFAND1 ZFP36L1 ZNF135 ZNF385A ZNF486 ZNF497 ZNF740 ZNF98
Column: 41591_2025_3625_MOESM2_ESM.xlsx-Table_S4-3-GeneName

Genes (316): A2M ACP5 ACTR2 ADA2 ADAM9 ADORA3 AKR1B1 ALOX5AP ANXA2 AP1AR APLP2 APOC1 APOE ARHGDIB ARRDC4 ASAH1 ASL ATF5 ATP5F1E ATP6V0E1 B2M BCAP31 BIRC7 BPIFB3 BTF3 C1QC C3 CADM1 CAMP CAP1 CAPG CAT CBX3 CCL3L3 CD37 CD59 CD63 CD68 CD74 CD81 CD84 CD9 CDV3 CERKL CHCHD10 CHI3L1 CHIT1 CKLF CLDN11 CLIC1 CMTM3 COLEC12 COPRS CORO2B CP CPM CRABP2 CRYGA CST3 CSTA CSTB CTSB CTSD CTSS CTSZ CXCL16 CYBB DACH1 DDX59 DELE1 DGKK DNAI2 DTNA ECHDC1 EEF1B2 EEF1G EIF2S3B EIF3E EIF3F EIF3H EIF4B ERBIN EVI2B FAU FCGR1A FCGR2B FIP1L1 FKBP9 FUCA1 FUT2 FXYD5 GABARAP GDF2 GLDN GM2A GNS GOLIM4 GPNMB GPR160 GPR34 GPX1 GPX7 GRN GSTK1 GYPC H4C12 H4C5 HEXA HEXB HLA-A HLA-B HLA-DMA HLA-DMB HLA-DOA HLA-DPA1 HLA-DPB1 HLA-DQA1 HLA-DQB1 HLA-DRA HLA-DRB1 HLA-E HNRNPA1 HTRA1 HYDIN IFI30 IGF2R IGFL2 IGLL5 IGSF6 IL17D IL18BP INO80D ISL2 ITGAX ITGB1 ITM2B JCHAIN JMJD8 KCNJ5 KCNK2 KLC2 KRTAP4-2 LAPTM5 LDHA LENG8 LEP LEPROT LGALS1 LGALS3 LGMN LILRA2 LIPA LITAF LRP1 LSP1 LTA4H LY86 LYZ M6PR MAOB MROH9 MRPL4 MSN MSR1 MTHFD2L MYZAP NACA NAP1L1 NOP10 NPC2 NPL NPM1 NSA2 NUPR1 OAZ1 OLR1 OR1C1 OR2D2 OR5J2 OR8D2 PA2G4 PABPC1 PAWR PGAP3 PLD3 PLEK PMP2 POLD4 POLL PPP2R2B PSME1 RAB26 RAB40AL RAB42 RAB5C RACK1 RAP2B RBM3 RNASET2 RNF183 RNPEP RPL10A RPL11 RPL12 RPL14 RPL15 RPL17 RPL19 RPL21 RPL22 RPL23 RPL24 RPL26 RPL27 RPL27A RPL28 RPL30 RPL31 RPL32 RPL34 RPL35 RPL35A RPL36 RPL36A RPL36AL RPL37 RPL37A RPL38 RPL39 RPL4 RPL41 RPL5 RPL6 RPL7 RPL7A RPL9 RPLP1 RPLP2 RPS10 RPS11 RPS12 RPS13 RPS14 RPS15 RPS15A RPS17 RPS18 RPS2 RPS20 RPS21 RPS23 RPS24 RPS25 RPS27 RPS27A RPS28 RPS29 RPS3A RPS4X RPS5 RPS6 RPS7 RPS8 RPS9 S100A10 S100A11 S100A4 S100A6 SCGB1D1 SEC11A SEC61B SERINC4 SERP1 SERPINA3 SIGLEC8 SLC15A3 SLC25A14 SLC30A4 SLC38A12 SLC47A1 SMS SNX5 SOAT1 SPP1 SSR4 TAX1BP1 TCF19 TLR7 TM6SF1 TMBIM6 TMCC2 TMEM255A TMSB10 TMSB4X TNFAIP2 TOMM7 TPP1 TRAM1 TREM2 TTC23L TWSG1 TYROBP UBA52 UBE2J1 UQCRB VIM WIPF3 YWHAH ZFAND1 ZFP36L1 ZNF135 ZNF385A ZNF486 ZNF497 ZNF740 ZNF98
Column: 41591_2025_3625_MOESM2_ESM.xlsx-Table_S4-3-TargetName

Genes (312): A2M ABHD16A ACP5 ACSF2 ACTR2 ADA2 ADAM15 ADAM9 ADORA3 AKR1B1 ALOX5AP ANXA5 APLP2 APOC1 APOE ARHGDIB ARPC2 ARPC5 ARRB2 ASAH1 ATP5MG ATP6V0E1 ATP6V1B2 ATP6V1F ATRX AXL B2M BASP1 BRI3 BST2 C1QA C1QB C1QC CALR CAPG CCDC13 CD163 CD164 CD37 CD4 CD44 CD48 CD53 CD59 CD63 CD68 CD74 CD81 CD9 CDC50A CFD CHCHD10 CHI3L1 CHIT1 CLIC1 CNPY3 CNTLN COLEC12 CPM CPVL CSDE1 CSTB CTSA CTSB CTSC CTSD CTSH CTSL CTSS CTSZ CXCL16 CXCR4 CYBA CYBB CYP2W1 DAB2 DHRS1 DNAJC5B DUX4 EEF1B2 EEF1D EEF1G EIF3A EIF3E EIF3F EIF3L EIF4B EMILIN2 EMP3 EVI2B FAU FCER1G FCGR2B FGF21 FNIP2 FUCA1 FXYD5 FYB1 GABARAP GLRA1 GM2A GNA11 GNAI2 GNS GPNMB GPX1 GPX3 GPX4 GRN GYPC HEXA HEXB HLA-A HLA-B HLA-C HLA-DMA HLA-DMB HLA-DOA HLA-DPA1 HLA-DPB1 HLA-DQA1 HLA-DQB1 HLA-DRA HLA-E HMGCLL1 HNRNPF HSP90AB1 IFI30 IFITM3 IGF2R IGHMBP2 IGLL5 IGSF6 ITGB1 ITGB2 ITM2B JCHAIN KANK3 KCNJ9 KDM4B LAIR1 LAMP1 LAPTM5 LCP1 LCP2 LGALS1 LGALS3 LGMN LIPA LITAF LRP1 LSP1 LTA4H LYZ M6PR MARCKS MAZ METTL9 MFSD1 MFSD6L MICALL2 MS4A7 MSN MSR1 MYL12A MZT2B NACA NAP1L1 NCF2 NOP10 NOP53 NPC2 NPL NPM1 NTAN1 NUPR1 OAZ1 OLR1 PABPC1 PABPC4 PCBP2 PDIA6 PECAM1 PFDN5 PFN1 PGRMC2 PILRA PLA2G7 PLD3 PLEKHA2 PLP2 PLSCR1 PLTP PPIB PPT1 PTBP1 PTMA RAB5C RAB8A RACK1 RAP2B RHOA RNF130 RNF181 RPL10A RPL11 RPL13 RPL14 RPL15 RPL17 RPL18 RPL18A RPL19 RPL22 RPL23 RPL26 RPL27 RPL27A RPL28 RPL29 RPL30 RPL32 RPL34 RPL35 RPL35A RPL36 RPL36AL RPL37 RPL37A RPL38 RPL39 RPL4 RPL5 RPL6 RPL7 RPL7A RPL8 RPL9 RPLP0 RPLP1 RPLP2 RPN2 RPS11 RPS12 RPS13 RPS14 RPS15 RPS15A RPS16 RPS17 RPS18 RPS19 RPS2 RPS20 RPS21 RPS23 RPS24 RPS25 RPS27 RPS27A RPS28 RPS29 RPS3 RPS3A RPS4X RPS6 RPS7 RPS8 RPS9 S100A10 S100A11 S100A4 S100A6 SARDH SAT1 SDCBP SEC11A SERPING1 SH3BGRL SH3BGRL3 SLC15A3 SMPDL3A SMS SOAT1 SOD2 SPATA2L SSR4 ST3GAL2 SUPT7L TAGLN2 TIMP2 TMA7 TMSB10 TMSB4X TMX3 TNFAIP2 TPP1 TRAM1 TREM2 TRMT112 TTC33 TUBB TXN2 TXNIP TYROBP UBA52 UQCRB USF2 VAMP8 VIM YBX1 ZNF385A
Column: 41591_2025_3625_MOESM2_ESM.xlsx-Table_S4-4-GeneName

Genes (335): A2M ABHD16A ACP5 ACSF2 ACTR2 ADA2 ADAM15 ADAM9 ADORA3 AKR1B1 ALOX5AP ANXA2 ANXA5 APLP2 APOC1 APOC2 APOE ARHGDIB ARPC2 ARPC5 ARRB2 ASAH1 ATP5MG ATP6V0E1 ATP6V1B2 ATP6V1F ATRX AXL B2M BASP1 BRI3 BST2 BTF3 C1QA C1QB C1QC CALR CAPG CCDC13 CD163 CD164 CD37 CD4 CD44 CD48 CD53 CD59 CD63 CD68 CD74 CD81 CD9 CDC50A CFD CHCHD10 CHI3L1 CHIT1 CLIC1 CNPY3 CNTLN COLEC12 CPM CPVL CSDE1 CSTB CTSA CTSB CTSC CTSD CTSH CTSL CTSS CTSZ CXCL16 CXCR4 CYBA CYBB CYP2W1 DAB2 DHRS1 DNAJC5B DUX4 EEF1B2 EEF1D EEF1G EIF2S3B EIF3A EIF3E EIF3F EIF3L EIF4A1 EIF4B EMILIN2 EMP3 EVI2B FAU FCER1G FCGR2B FCGR2C FGF21 FNIP2 FTH1 FUCA1 FXYD5 FYB1 GABARAP GLRA1 GM2A GNA11 GNAI2 GNS GPNMB GPX1 GPX3 GPX4 GRN GYPC H4C12 HEXA HEXB HLA-A HLA-B HLA-C HLA-DMA HLA-DMB HLA-DOA HLA-DPA1 HLA-DPB1 HLA-DQA1 HLA-DQB1 HLA-DRA HLA-DRB1 HLA-E HMGCLL1 HMGN2 HNRNPA1 HNRNPF HSP90AB1 IFI30 IFITM3 IGF2R IGHMBP2 IGLL5 IGSF6 ITGB1 ITGB2 ITM2B JCHAIN KANK3 KCNJ9 KCNK4 KDM4B LAIR1 LAMP1 LAPTM5 LCP1 LCP2 LGALS1 LGALS3 LGMN LIPA LITAF LRP1 LSP1 LTA4H LYZ M6PR MARCKS MAZ METTL9 MFSD1 MFSD6L MICALL2 MS4A7 MSN MSR1 MYL12A MZT2B NACA NAP1L1 NBPF15 NCF2 NME2 NOP10 NOP53 NPC2 NPL NPM1 NTAN1 NUPR1 OAZ1 OLR1 PABPC1 PABPC4 PCBP2 PDIA6 PECAM1 PFDN5 PFN1 PGRMC2 PILRA PLA2G7 PLD3 PLEKHA2 PLP2 PLSCR1 PLTP PPIB PPT1 PTBP1 PTMA RAB5C RAB8A RACK1 RAP2B RHOA RNF13 RNF130 RNF181 RPL10A RPL11 RPL12 RPL13 RPL14 RPL15 RPL17 RPL18 RPL18A RPL19 RPL21 RPL22 RPL23 RPL24 RPL26 RPL27 RPL27A RPL28 RPL29 RPL30 RPL31 RPL32 RPL34 RPL35 RPL35A RPL36 RPL36A RPL36AL RPL37 RPL37A RPL38 RPL39 RPL4 RPL41 RPL5 RPL6 RPL7 RPL7A RPL8 RPL9 RPLP0 RPLP1 RPLP2 RPN2 RPS10 RPS11 RPS12 RPS13 RPS14 RPS15 RPS15A RPS16 RPS17 RPS18 RPS19 RPS2 RPS20 RPS21 RPS23 RPS24 RPS25 RPS27 RPS27A RPS28 RPS29 RPS3 RPS3A RPS4X RPS6 RPS7 RPS8 RPS9 S100A10 S100A11 S100A4 S100A6 SARDH SAT1 SDCBP SEC11A SERPING1 SH3BGRL SH3BGRL3 SLC15A3 SMPDL3A SMS SOAT1 SOD2 SPATA2L SSR4 ST3GAL2 SUPT7L TAGLN2 TIMP2 TMA7 TMSB10 TMSB4X TMX3 TNFAIP2 TPP1 TRAM1 TREM2 TRMT112 TTC33 TUBB TXN2 TXNIP TYROBP UBA52 UQCRB USF2 VAMP8 VIM YBX1 ZNF28 ZNF385A
Column: 41591_2025_3625_MOESM2_ESM.xlsx-Table_S4-4-TargetName

Genes (128): A2M ACTR2 ADA2 ADAM9 ADORA3 ARHGDIB BTF3 CAPG CD37 CD74 CD81 CD9 CHCHD10 CHI3L1 CXCL16 CYBB EEF1B2 EEF1G EIF2S3B EIF3E EIF3F EIF4B FAU GABARAP GM2A GPX1 H4C12 HLA-DMA HLA-DMB HLA-DOA HLA-DPA1 HLA-DPB1 HLA-E HNRNPA1 IGLL5 IGSF6 ITGB1 ITM2B JCHAIN LAPTM5 LGALS1 LIPA LITAF LRP1 LSP1 M6PR MSN NACA NAP1L1 NPC2 NPL OAZ1 OLR1 PABPC1 RAB5C RACK1 RPL10A RPL11 RPL12 RPL15 RPL17 RPL19 RPL21 RPL22 RPL23 RPL24 RPL26 RPL27 RPL27A RPL28 RPL30 RPL31 RPL32 RPL34 RPL35 RPL35A RPL36 RPL36A RPL36AL RPL37 RPL37A RPL38 RPL39 RPL4 RPL41 RPL5 RPL7 RPL7A RPL9 RPLP1 RPLP2 RPS10 RPS11 RPS12 RPS13 RPS14 RPS15 RPS15A RPS17 RPS18 RPS2 RPS20 RPS21 RPS23 RPS24 RPS25 RPS27 RPS27A RPS28 RPS29 RPS3A RPS4X RPS6 RPS7 RPS8 RPS9 S100A10 SEC11A SLC15A3 SMS SOAT1 SSR4 TMSB4X TNFAIP2 TREM2 UBA52 UQCRB ZNF385A
Column: 41591_2025_3625_MOESM5_ESM.xlsx-Source_Data_Fig4_b-mixed_and_active

Genes (83): ACSF2 ADAM15 ANXA5 ARPC5 ATP5MG ATP6V1F ATRX BASP1 BRI3 BST2 C1QB CCDC13 CD163 CD164 CD44 CD48 CFD CNTLN CPVL CTSA CTSC CTSH CTSL CXCR4 CYBA CYP2W1 DAB2 DHRS1 DNAJC5B EMILIN2 EMP3 FCER1G FCGR2C FNIP2 FTH1 FYB1 GNA11 GPX3 HLA-C HMGCLL1 HSP90AB1 IFITM3 ITGB2 KANK3 KCNJ9 KCNK4 LAMP1 LCP1 LCP2 METTL9 MFSD1 MFSD6L MS4A7 MZT2B NBPF15 NTAN1 PDIA6 PFDN5 PILRA PLA2G7 PLEKHA2 PLP2 PLSCR1 PPIB PPT1 PTBP1 RPL8 SARDH SAT1 SDCBP SERPING1 SMPDL3A SOD2 SPATA2L ST3GAL2 SUPT7L TAGLN2 TMX3 TTC33 TXNIP VAMP8 YBX1 ZNF28
Column: 41591_2025_3625_MOESM5_ESM.xlsx-Source_Data_Fig4_b-BRL_and_active

Genes (133): ANG AQP9 ATAD2B ATP1B3 ATP6V0B BARX2 BCL2A1 C1orf162 C22orf39 C3AR1 C5AR1 CACYBP CCDC137 CCL24 CD22 CEBPD CEBPG CHST11 CLDN10 COXFA4L3 CREG1 CT47B1 CYP27A1 CYP2D7 CYTIP DEDD2 DNAJA1 DNAJC25 DUSP10 EHD1 EIF4A2 FGR FKBP4 FKBP5 FPR1 FPR3 G0S2 GADD45A GRIN2A HBA1 HIPK3 HSP90AA1 HSPA1A HSPA1B HSPA4 HSPA5 HSPB1 HSPH1 IFI44L IFI6 IFIT2 IFNGR1 IL4I1 INF2 IPO7 IQGAP1 IQGAP2 KCNMA1 KIF16B KLHL6 KPNA3 LECT2 LMAN1 LRRFIP1 MANF MAPKBP1 MERTK MGST2 MIDN MIF MMP14 MX1 NAMPT NOS2 OAS1 OBSCN P4HA1 PABIR1 PARP14 PARVG PDCD5 PDCL3 PDIA3 PDIA4 PEX3 PLIN2 PNO1 POMP PRCP RAN RNASE4 RNASE6 RNF149 SCPEP1 SERPINA1 SERPINE1 SERPINF1 SIGLEC1 SIRT6 SLAMF8 SLC11A1 SLC22A23 SLC27A5 SLC39A6 SLC7A7 SLFNL1 SMR3A SND1 SPATA31A6 SRGN ST14 STBD1 STIP1 TAF1D TAGLN TCP1 TGFBI THEMIS2 TKT TLR2 TMED10 TMEM176B TMEM41B TRAF3IP3 TSNAX TUB TUBA3D UBE2L6 VAT1 VSIG4 WIPF1 ZFP57 ZFP82
Column: 41591_2025_3625_MOESM5_ESM.xlsx-Source_Data_Fig4_c-GeneName

Genes (36): ACP5 ALOX5AP ANXA2 APOC1 APOE ASAH1 B2M C1QC CD59 CD63 CD68 COLEC12 CTSD CTSS CTSZ EVI2B FCGR2B FXYD5 GPNMB GRN HLA-A HLA-B HLA-DQA1 HLA-DQB1 HLA-DRA HLA-DRB1 IFI30 IGF2R LGALS3 LGMN LTA4H LYZ MSR1 NPM1 NUPR1 TYROBP
Column: 41591_2025_3625_MOESM5_ESM.xlsx-Source_Data_Fig4_f-Unnamed_1

Genes (64): ATP1B3 BCL2A1 C3AR1 C5AR1 CASP1 CCL24 CD22 CEBPG CFHR1 DEDD2 DNAJA1 DNAJC25 DUSP10 EIF4A2 FGR FKBP4 FKBP5 FPR1 FPR3 G0S2 GADD45A HIPK3 HSP90AA1 HSPA1A HSPA1B HSPA4 HSPA5 HSPA6 HSPB1 HSPH1 IFI6 IFNGR1 IL4I1 IPO7 KLHL6 KPNA3 LMAN1 MANF MAPKBP1 MERTK MIDN MIF MMP14 NOS2 OAS1 PARP14 PDCD5 PDCL3 PDIA3 PDIA4 PEX3 RAN RNF149 SERPINE1 SIRT6 SLAMF8 SLC11A1 TCP1 THEMIS2 TLR2 TMED10 TMEM176B TUB VSIG4
Column: 41591_2025_3625_MOESM5_ESM.xlsx-Source_Data_Fig4_g-Unnamed_1

Genes (415): A2M ACSF2 ACTR2 ADA2 ADAM15 ADORA3 ALOX5AP ANXA5 AP1AR APOE AQP9 ARHGDIB ARPC5 ARRDC4 ASL ATAD2B ATF5 ATP1B3 ATP5MG ATP6V0B ATP6V1F ATRX BARX2 BASP1 BCL2A1 BIRC7 BPIFB3 BRI3 BST2 C1QB C1orf162 C22orf39 C3 C3AR1 C5AR1 CACYBP CADM1 CAMP CAP1 CAPG CAT CBX3 CCDC13 CCDC137 CCL24 CD163 CD22 CD37 CD44 CD48 CD68 CD74 CD81 CD84 CD9 CDV3 CEBPD CEBPG CERKL CFD CHCHD10 CHST11 CLDN10 CLDN11 CMTM3 CNTLN COPRS CORO2B COXFA4L3 CPM CPVL CRABP2 CREG1 CRYGA CST3 CSTB CT47B1 CTSC CTSD CTSH CTSL CTSS CTSZ CXCL16 CXCR4 CYBA CYBB CYP27A1 CYP2D7 CYP2W1 CYTIP DACH1 DDX59 DEDD2 DELE1 DGKK DHRS1 DNAI2 DNAJA1 DNAJC25 DUSP10 ECHDC1 EEF1B2 EEF1G EHD1 EIF3E EIF3F EIF3H EIF4A2 EMILIN2 EMP3 ERBIN FAU FCER1G FCGR2B FGR FIP1L1 FKBP4 FKBP5 FKBP9 FNIP2 FPR1 FPR3 FUT2 FYB1 G0S2 GABARAP GADD45A GDF2 GLDN GM2A GNA11 GOLIM4 GPR160 GPR34 GPX1 GPX3 GPX7 GRIN2A GRN GSTK1 H4C5 HBA1 HIPK3 HLA-DMA HLA-DOA HLA-DPA1 HLA-DPB1 HLA-DRA HLA-E HMGCLL1 HSP90AA1 HSP90AB1 HSPA1A HSPA1B HSPA4 HSPA5 HSPB1 HSPH1 HTRA1 HYDIN IFI30 IFI44L IFI6 IFIT2 IFITM3 IGF2R IGFL2 IGLL5 IGSF6 IL17D IL18BP IL4I1 INF2 INO80D IPO7 ISL2 ITGAX ITGB1 ITGB2 ITM2B JCHAIN JMJD8 KANK3 KCNJ9 KCNK2 KLC2 KLHL6 KPNA3 LAPTM5 LCP1 LCP2 LECT2 LENG8 LEP LEPROT LGALS1 LIPA LITAF LRP1 LRRFIP1 LSP1 LTA4H LYZ M6PR MANF MAOB MAPKBP1 MERTK METTL9 MFSD6L MIDN MIF MMP14 MROH9 MRPL4 MS4A7 MSN MTHFD2L MX1 MZT2B NACA NAMPT NAP1L1 NOS2 NPL NSA2 NUPR1 OAS1 OAZ1 OBSCN OLR1 OR1C1 OR2D2 OR5J2 OR8D2 P4HA1 PA2G4 PABIR1 PARP14 PARVG PAWR PDCD5 PDCL3 PDIA3 PDIA4 PDIA6 PEX3 PGAP3 PILRA PLA2G7 PLD3 PLEK PLIN2 PLSCR1 PMP2 PNO1 POLD4 POLL POMP PPIB PRCP PSME1 PTBP1 RAB26 RAB40AL RAB42 RAB5C RACK1 RAN RBM3 RNASE4 RNASE6 RNASET2 RNF149 RNF183 RPL10A RPL11 RPL15 RPL17 RPL19 RPL22 RPL23 RPL26 RPL27 RPL27A RPL28 RPL30 RPL32 RPL34 RPL35 RPL36 RPL36AL RPL37 RPL37A RPL38 RPL39 RPL4 RPL5 RPL7 RPL7A RPL9 RPLP1 RPLP2 RPS11 RPS12 RPS13 RPS14 RPS15 RPS15A RPS17 RPS18 RPS2 RPS20 RPS21 RPS23 RPS24 RPS25 RPS27 RPS27A RPS28 RPS29 RPS3A RPS4X RPS5 RPS6 RPS8 RPS9 S100A10 S100A11 S100A4 S100A6 SARDH SAT1 SCGB1D1 SDCBP SEC11A SERINC4 SERP1 SERPINA1 SERPINA3 SERPINE1 SERPINF1 SERPING1 SIRT6 SLAMF8 SLC11A1 SLC15A3 SLC22A23 SLC25A14 SLC27A5 SLC30A4 SLC38A12 SLC39A6 SLFNL1 SMPDL3A SMR3A SNX5 SOD2 SPATA2L SPATA31A6 SPP1 SRGN SSR4 ST3GAL2 STBD1 STIP1 SUPT7L TAGLN TAGLN2 TAX1BP1 TCF19 TCP1 TGFBI THEMIS2 TKT TLR2 TLR7 TM6SF1 TMBIM6 TMCC2 TMEM255A TMEM41B TMSB4X TMX3 TNFAIP2 TOMM7 TRAF3IP3 TREM2 TSNAX TTC23L TTC33 TUB TUBA3D TWSG1 TXNIP UBE2J1 UBE2L6 UQCRB VAMP8 VSIG4 WIPF1 WIPF3 YBX1 YWHAH ZFAND1 ZFP36L1 ZFP57 ZFP82 ZNF135 ZNF385A ZNF486 ZNF497 ZNF740 ZNF98
Column: 41591_2025_3625_MOESM10_ESM.xlsx-SuppFig_6d_1_BRL-mixed_doubleDE-GeneName

Genes (440): A2M ACSF2 ACTR2 ADA2 ADAM15 ADORA3 ALOX5AP ANXA5 AP1AR APOE AQP9 ARHGDIB ARPC5 ARRDC4 ASL ATAD2B ATF5 ATP1B3 ATP5MG ATP6V0B ATP6V1F ATRX BARX2 BASP1 BCL2A1 BIRC7 BPIFB3 BRI3 BST2 C1QB C1orf162 C22orf39 C3 C3AR1 C5AR1 CACYBP CADM1 CAMP CAP1 CAPG CASP1 CAT CBX3 CCDC13 CCDC137 CCL24 CCL3L3 CD163 CD22 CD37 CD44 CD48 CD68 CD74 CD81 CD84 CD9 CDV3 CEBPD CEBPG CERKL CES1 CFD CFHR1 CHCHD10 CHST11 CKLF CLDN10 CLDN11 CMTM3 CNTLN COPRS CORO2B COXFA4L3 CPM CPVL CRABP2 CREG1 CRYGA CST3 CSTB CT47B1 CTSC CTSD CTSH CTSL CTSS CTSZ CXCL16 CXCR4 CYBA CYBB CYP27A1 CYP2D7 CYP2W1 CYTIP DACH1 DDX59 DEDD2 DELE1 DGKK DHRS1 DNAI2 DNAJA1 DNAJC25 DUSP10 ECHDC1 EEF1B2 EEF1G EHD1 EIF2S3B EIF3E EIF3F EIF3H EIF4A2 EMILIN2 EMP3 ERBIN FAU FCER1G FCGR1A FCGR2B FCGR2C FGR FIP1L1 FKBP4 FKBP5 FKBP9 FNIP2 FPR1 FPR3 FTH1 FUT2 FYB1 G0S2 GABARAP GADD45A GDF2 GLDN GM2A GNA11 GOLIM4 GPR160 GPR34 GPX1 GPX3 GPX7 GRIN2A GRN GSTK1 H4C12 H4C5 HBA1 HIPK3 HLA-DMA HLA-DOA HLA-DPA1 HLA-DPB1 HLA-DRA HLA-DRB1 HLA-E HMGCLL1 HNRNPA1 HSP90AA1 HSP90AB1 HSPA1A HSPA1B HSPA4 HSPA5 HSPA6 HSPB1 HSPH1 HTRA1 HYDIN IFI30 IFI44L IFI6 IFIT2 IFITM3 IGF2R IGFL2 IGLL5 IGSF6 IL17D IL18BP IL4I1 INF2 INO80D IPO7 ISL2 ITGAX ITGB1 ITGB2 ITM2B JCHAIN JMJD8 KANK3 KCNJ9 KCNK2 KCNK4 KLC2 KLHL6 KPNA3 LAPTM5 LCP1 LCP2 LECT2 LENG8 LEP LEPROT LGALS1 LIPA LITAF LRP1 LRRFIP1 LSP1 LTA4H LYZ M6PR MANF MAOB MAPKBP1 MERTK METTL9 MFSD6L MIDN MIF MMP14 MROH9 MRPL4 MS4A7 MSN MTHFD2L MX1 MYZAP MZT2B NACA NAMPT NAP1L1 NBPF15 NOS2 NPL NSA2 NUPR1 OAS1 OAZ1 OBSCN OLR1 OR1C1 OR2D2 OR5J2 OR8D2 P4HA1 PA2G4 PABIR1 PARP14 PARVG PAWR PDCD5 PDCL3 PDIA3 PDIA4 PDIA6 PEX3 PGAP3 PILRA PLA2G7 PLD3 PLEK PLIN2 PLSCR1 PMP2 PNO1 POLD4 POLL POMP PPIB PRCP PSME1 PTBP1 PTGFRN RAB26 RAB40AL RAB42 RAB5C RACK1 RAN RBM3 RNASE4 RNASE6 RNASET2 RNF149 RNF183 RPL10A RPL11 RPL12 RPL15 RPL17 RPL19 RPL21 RPL22 RPL23 RPL24 RPL26 RPL27 RPL27A RPL28 RPL30 RPL31 RPL32 RPL34 RPL35 RPL36 RPL36A RPL36AL RPL37 RPL37A RPL38 RPL39 RPL4 RPL41 RPL5 RPL7 RPL7A RPL9 RPLP1 RPLP2 RPS10 RPS11 RPS12 RPS13 RPS14 RPS15 RPS15A RPS17 RPS18 RPS2 RPS20 RPS21 RPS23 RPS24 RPS25 RPS27 RPS27A RPS28 RPS29 RPS3A RPS4X RPS5 RPS6 RPS8 RPS9 S100A10 S100A11 S100A4 S100A6 SARDH SAT1 SCGB1D1 SDCBP SEC11A SERINC4 SERP1 SERPINA1 SERPINA3 SERPINE1 SERPINF1 SERPING1 SIRT6 SLAMF8 SLC11A1 SLC15A3 SLC22A23 SLC25A14 SLC27A5 SLC30A4 SLC38A12 SLC39A6 SLFNL1 SMPDL3A SMR3A SNX5 SOD2 SPATA2L SPATA31A6 SPP1 SRGN SSR4 ST3GAL2 STBD1 STIP1 SUPT7L TAGLN TAGLN2 TAX1BP1 TCF19 TCP1 TGFBI THEMIS2 TKT TLR2 TLR7 TM6SF1 TMBIM6 TMCC2 TMEM255A TMEM41B TMSB4X TMX3 TNFAIP2 TOMM7 TRAF3IP3 TREM2 TSNAX TTC23L TTC33 TUB TUBA3D TWSG1 TXNIP UBE2J1 UBE2L6 UQCRB VAMP8 VSIG4 WIPF1 WIPF3 YBX1 YWHAH ZFAND1 ZFP36L1 ZFP57 ZFP82 ZNF135 ZNF28 ZNF385A ZNF486 ZNF497 ZNF740 ZNF98
Column: 41591_2025_3625_MOESM10_ESM.xlsx-SuppFig_6d_1_BRL-mixed_doubleDE-TargetName

Genes (320): A2M ABHD16A ACTR2 ADA2 ADAM15 AKR1B1 ALOX5AP ANG APLP2 APOC1 APOE AQP9 ARHGDIB ARPC2 ASAH1 ATAD2B ATP1B3 ATP6V0B B2M BARX2 BASP1 BCL2A1 BRI3 BST2 C1QA C1QC C1orf162 C22orf39 C5AR1 CACYBP CALR CAPG CCDC13 CCL24 CD163 CD37 CD4 CD59 CD63 CD68 CD74 CD81 CD9 CEBPD CEBPG CHCHD10 CHI3L1 CHIT1 CHST11 CLDN10 CSTB CT47B1 CTSB CTSD CTSZ CYBB CYP2D7 CYTIP DEDD2 DNAJA1 DNAJC25 DUSP10 EEF1B2 EEF1D EEF1G EHD1 EIF3E EIF3F EIF3L EIF4A2 EIF4B EMILIN2 FAU FGR FKBP4 FKBP5 FPR1 FPR3 FXYD5 G0S2 GABARAP GADD45A GLRA1 GM2A GNAI2 GPNMB GPX1 GPX4 GRIN2A GYPC HBA1 HIPK3 HLA-A HLA-B HLA-C HLA-DMA HLA-DMB HLA-DOA HLA-DPA1 HLA-DPB1 HLA-DQB1 HLA-DRA HLA-E HSP90AA1 HSP90AB1 HSPA1A HSPA1B HSPA4 HSPA5 HSPB1 HSPH1 IFI44L IFIT2 IGHMBP2 IGLL5 IGSF6 INF2 IPO7 IQGAP2 ITGB1 ITM2B JCHAIN KCNMA1 KDM4B KIF16B KLHL6 KPNA3 LAPTM5 LECT2 LGALS1 LGALS3 LGMN LIPA LMAN1 LRP1 LRRFIP1 LSP1 M6PR MANF MAPKBP1 MARCKS MERTK MFSD6L MGST2 MICALL2 MIDN MIF MMP14 MSN MSR1 NACA NAP1L1 NCF2 NOP53 NOS2 NPC2 NPM1 OAS1 OAZ1 OBSCN OLR1 P4HA1 PABIR1 PABPC1 PABPC4 PARP14 PARVG PCBP2 PDCD5 PDCL3 PDIA3 PDIA4 PEX3 PFDN5 PFN1 PGRMC2 PLA2G7 PLD3 PLIN2 PLTP PNO1 POMP PRCP PTBP1 PTMA RAB5C RAB8A RACK1 RAN RHOA RNASE4 RNASE6 RNF130 RNF149 RNF181 RPL10A RPL11 RPL13 RPL14 RPL15 RPL17 RPL18 RPL18A RPL19 RPL22 RPL23 RPL26 RPL27 RPL27A RPL28 RPL29 RPL30 RPL32 RPL34 RPL35 RPL35A RPL36 RPL36AL RPL37 RPL37A RPL38 RPL39 RPL4 RPL5 RPL6 RPL7 RPL7A RPL8 RPL9 RPLP0 RPLP1 RPLP2 RPS11 RPS12 RPS13 RPS14 RPS15 RPS15A RPS16 RPS17 RPS18 RPS19 RPS2 RPS20 RPS21 RPS23 RPS24 RPS25 RPS27 RPS27A RPS28 RPS29 RPS3 RPS3A RPS4X RPS6 RPS7 RPS8 RPS9 S100A10 S100A11 S100A6 SARDH SEC11A SERPINA1 SERPINE1 SH3BGRL SH3BGRL3 SIGLEC1 SIRT6 SLAMF8 SLC11A1 SLC15A3 SLC22A23 SLC27A5 SLC39A6 SMR3A SND1 SPATA2L SPATA31A6 SRGN SSR4 ST14 ST3GAL2 STBD1 STIP1 SUPT7L TAF1D TAGLN TCP1 TGFBI TIMP2 TKT TLR2 TMA7 TMEM176B TMEM41B TMSB10 TMSB4X TNFAIP2 TPP1 TRAF3IP3 TREM2 TSNAX TTC33 TUB TUBA3D TUBB TXN2 TXNIP TYROBP UBA52 UBE2L6 UQCRB USF2 VIM VSIG4 ZFP57 ZFP82 ZNF385A
Column: 41591_2025_3625_MOESM10_ESM.xlsx-SuppFig_6d_2_BRL-active_doubleD-GeneName

Genes (343): A2M ABHD16A ACTR2 ADA2 ADAM15 AKR1B1 ALOX5AP ANG ANXA2 APLP2 APOC1 APOE AQP9 ARHGDIB ARPC2 ASAH1 ATAD2B ATP1B3 ATP6V0B B2M BARX2 BASP1 BCL2A1 BRI3 BST2 C1QA C1QC C1orf162 C22orf39 C5AR1 CACYBP CALR CAPG CASP1 CCDC13 CCL24 CD163 CD37 CD4 CD59 CD63 CD68 CD74 CD81 CD9 CEBPD CEBPG CES1 CFHR1 CHCHD10 CHI3L1 CHIT1 CHST11 CLDN10 CSTB CT47B1 CTSB CTSD CTSZ CYBB CYP2D7 CYTIP DEDD2 DNAJA1 DNAJC25 DUSP10 EEF1B2 EEF1D EEF1G EHD1 EIF2S3B EIF3E EIF3F EIF3L EIF4A2 EIF4B EMILIN2 FAU FGR FKBP4 FKBP5 FPR1 FPR3 FTH1 FXYD5 G0S2 GABARAP GADD45A GLRA1 GM2A GNAI2 GPNMB GPX1 GPX4 GRIN2A GYPC H4C12 HBA1 HIPK3 HLA-A HLA-B HLA-C HLA-DMA HLA-DMB HLA-DOA HLA-DPA1 HLA-DPB1 HLA-DQB1 HLA-DRA HLA-DRB1 HLA-E HMGN2 HNRNPA1 HSP90AA1 HSP90AB1 HSPA1A HSPA1B HSPA4 HSPA5 HSPB1 HSPH1 IFI44L IFIT2 IGHMBP2 IGLL5 IGSF6 INF2 IPO7 IQGAP2 ITGB1 ITM2B JCHAIN KCNMA1 KDM4B KIF16B KLHL6 KPNA3 KRTAP9-4 LAPTM5 LECT2 LGALS1 LGALS3 LGMN LILRA6 LIPA LMAN1 LRP1 LRRFIP1 LSP1 M6PR MANF MAPKBP1 MARCKS MERTK MFSD6L MGST2 MICALL2 MIDN MIF MMP14 MSN MSR1 MTHFS NACA NAP1L1 NBPF15 NCF2 NOP53 NOS2 NPC2 NPM1 OAS1 OAZ1 OBSCN OLR1 P4HA1 PABIR1 PABPC1 PABPC4 PARP14 PARVG PCBP2 PDCD5 PDCL3 PDIA3 PDIA4 PEX3 PFDN5 PFN1 PGRMC2 PLA2G7 PLD3 PLIN2 PLTP PNO1 POMP PRCP PTBP1 PTGFRN PTMA RAB5C RAB8A RACK1 RAN RHOA RNASE4 RNASE6 RNF13 RNF130 RNF149 RNF181 RPL10A RPL11 RPL12 RPL13 RPL14 RPL15 RPL17 RPL18 RPL18A RPL19 RPL21 RPL22 RPL23 RPL24 RPL26 RPL27 RPL27A RPL28 RPL29 RPL30 RPL31 RPL32 RPL34 RPL35 RPL35A RPL36 RPL36A RPL36AL RPL37 RPL37A RPL38 RPL39 RPL4 RPL41 RPL5 RPL6 RPL7 RPL7A RPL8 RPL9 RPLP0 RPLP1 RPLP2 RPS10 RPS11 RPS12 RPS13 RPS14 RPS15 RPS15A RPS16 RPS17 RPS18 RPS19 RPS2 RPS20 RPS21 RPS23 RPS24 RPS25 RPS27 RPS27A RPS28 RPS29 RPS3 RPS3A RPS4X RPS6 RPS7 RPS8 RPS9 S100A10 S100A11 S100A6 SARDH SEC11A SERPINA1 SERPINE1 SH3BGRL SH3BGRL3 SIGLEC1 SIRT6 SLAMF8 SLC11A1 SLC15A3 SLC22A23 SLC27A5 SLC39A6 SMR3A SND1 SPATA2L SPATA31A6 SRGN SSR4 ST14 ST3GAL2 STBD1 STIP1 SUPT7L TAF1D TAGLN TCP1 TGFBI TIMP2 TKT TLR2 TMA7 TMEM176B TMEM41B TMSB10 TMSB4X TNFAIP2 TPP1 TRAF3IP3 TREM2 TSNAX TTC33 TUB TUBA3D TUBB TXN2 TXNIP TYROBP UBA52 UBE2L6 UQCRB USF2 VIM VSIG4 ZFP57 ZFP82 ZNF385A
Column: 41591_2025_3625_MOESM10_ESM.xlsx-SuppFig_6d_2_BRL-active_doubleD-TargetName

Paper: PMC12176629
